Paper: PMC6635366 (part 2 of 3)
Source: Rummagene, which extracts columns of genes from supplementary tables. Genes are given as human symbols even where the study used another organism, and not in the table's order.

Column: 41467_2019_10902_MOESM12_ESM.xlsx-Sheet1-Unnamed_55
Caption: genes affected ranged from 2381 to 8420 (mean 4600; Fig. 1a and Supplementary Fig. **9**)  Supplementary Data 9
Genes (7): GJA5, ITIH4, MMP12, OR3A1, SMAD9, TBC1D5, ZFYVE16

Column: 41467_2019_10902_MOESM12_ESM.xlsx-Sheet1-Unnamed_56
Caption: genes affected ranged from 2381 to 8420 (mean 4600; Fig. 1a and Supplementary Fig. **9**)  Supplementary Data 9
Genes (7): GJA8, LAMB2, MMP13, NEK3, OR3A2, PJA2, TATDN2

Column: 41467_2019_10902_MOESM12_ESM.xlsx-Sheet1-Unnamed_57
Caption: genes affected ranged from 2381 to 8420 (mean 4600; Fig. 1a and Supplementary Fig. **9**)  Supplementary Data 9
Genes (7): EDIL3, GCLM, NCAM1, P2RX1, PCCA, RPSA, SRGAP3

Column: 41467_2019_10902_MOESM12_ESM.xlsx-Sheet1-Unnamed_58
Caption: genes affected ranged from 2381 to 8420 (mean 4600; Fig. 1a and Supplementary Fig. **9**)  Supplementary Data 9
Genes (7): GNAI3, IQSEC1, LHFPL2, LTF, NNMT, P2RX5, PCDH8

Column: 41467_2019_10902_MOESM12_ESM.xlsx-Sheet1-Unnamed_59
Caption: genes affected ranged from 2381 to 8420 (mean 4600; Fig. 1a and Supplementary Fig. **9**)  Supplementary Data 9
Genes (7): GNAT2, MAP4, NPAT, NR1D2, PAFAH1B1, PCDH9, POLR3G

Column: 41467_2019_10902_MOESM12_ESM.xlsx-Sheet1-Unnamed_60
Caption: genes affected ranged from 2381 to 8420 (mean 4600; Fig. 1a and Supplementary Fig. **9**)  Supplementary Data 9
Genes (7): ARPC4, GNG5, MITF, NRGN, RHOBTB3, SERPINF1, UBL3

Column: 41467_2019_10902_MOESM12_ESM.xlsx-Sheet1-Unnamed_61
Caption: genes affected ranged from 2381 to 8420 (mean 4600; Fig. 1a and Supplementary Fig. **9**)  Supplementary Data 9
Genes (7): ELL2, GSTM1, MLH1, PAFAH1B2, PER1, POU4F1, TADA3

Column: 41467_2019_10902_MOESM12_ESM.xlsx-Sheet1-Unnamed_62
Caption: genes affected ranged from 2381 to 8420 (mean 4600; Fig. 1a and Supplementary Fig. **9**)  Supplementary Data 9
Genes (7): ATG7, DNAJC3, GSTM2, MOBP, PFAS, POU2AF1, PPIP5K2

Column: 41467_2019_10902_MOESM12_ESM.xlsx-Sheet1-Unnamed_63
Caption: genes affected ranged from 2381 to 8420 (mean 4600; Fig. 1a and Supplementary Fig. **9**)  Supplementary Data 9
Genes (7): CHL1, GSTM3, MST1, OTP, PFN1, PPP2R1B, RAP2A

Column: 41467_2019_10902_MOESM12_ESM.xlsx-Sheet1-Unnamed_64
Caption: genes affected ranged from 2381 to 8420 (mean 4600; Fig. 1a and Supplementary Fig. **9**)  Supplementary Data 9
Genes (7): CAND2, GSTM4, MST1R, PITPNA, PTS, RB1, SSBP2

Column: 41467_2019_10902_MOESM12_ESM.xlsx-Sheet1-Unnamed_65
Caption: genes affected ranged from 2381 to 8420 (mean 4600; Fig. 1a and Supplementary Fig. **9**)  Supplementary Data 9
Genes (7): BHMT2, GSTM5, MYD88, NECTIN1, PLD2, RFC3, RFTN1

Column: 41467_2019_10902_MOESM12_ESM.xlsx-Sheet1-Unnamed_66
Caption: genes affected ranged from 2381 to 8420 (mean 4600; Fig. 1a and Supplementary Fig. **9**)  Supplementary Data 9
Genes (7): GTF2B, MYL3, NUP210, RDX, RFXAP, SERPINF2, TNFAIP8

Column: 41467_2019_10902_MOESM12_ESM.xlsx-Sheet1-Unnamed_67
Caption: genes affected ranged from 2381 to 8420 (mean 4600; Fig. 1a and Supplementary Fig. **9**)  Supplementary Data 9
Genes (6): GRK1, HMGCS2, NKTR, PLCL2, PMP22, RPS25

Column: 41467_2019_10902_MOESM12_ESM.xlsx-Sheet1-Unnamed_68
Caption: genes affected ranged from 2381 to 8420 (mean 4600; Fig. 1a and Supplementary Fig. **9**)  Supplementary Data 9
Genes (6): ANKRD28, CNTN3, HSD3B1, POLR2A, RNF6, SC5D

Column: 41467_2019_10902_MOESM12_ESM.xlsx-Sheet1-Unnamed_69
Caption: genes affected ranged from 2381 to 8420 (mean 4600; Fig. 1a and Supplementary Fig. **9**)  Supplementary Data 9
Genes (7): CAPN7, DMGDH, HSD3B2, PDHB, PSMB6, RPL21, SCN2B

Column: 41467_2019_10902_MOESM12_ESM.xlsx-Sheet1-Unnamed_70
Caption: genes affected ranged from 2381 to 8420 (mean 4600; Fig. 1a and Supplementary Fig. **9**)  Supplementary Data 9
Genes (6): IGSF3, MKRN2, PFKFB4, RCVRN, SCN4B, TMED7

Column: 41467_2019_10902_MOESM12_ESM.xlsx-Sheet1-Unnamed_71
Caption: genes affected ranged from 2381 to 8420 (mean 4600; Fig. 1a and Supplementary Fig. **9**)  Supplementary Data 9
Genes (7): CCN1, PLCD1, PRR16, RPA1, SDHD, SLC7A1, THUMPD3

Column: 41467_2019_10902_MOESM12_ESM.xlsx-Sheet1-Unnamed_72
Caption: genes affected ranged from 2381 to 8420 (mean 4600; Fig. 1a and Supplementary Fig. **9**)  Supplementary Data 9
Genes (7): COMMD10, HACL1, IL12RB2, PLXNB1, RPL26, SLC10A2, ST3GAL4

Column: 41467_2019_10902_MOESM12_ESM.xlsx-Sheet1-Unnamed_73
Caption: genes affected ranged from 2381 to 8420 (mean 4600; Fig. 1a and Supplementary Fig. **9**)  Supplementary Data 9
Genes (7): ERAP1, JAK1, PRKAR2A, SCO1, SLC15A1, SLN, TTLL3

Column: 41467_2019_10902_MOESM12_ESM.xlsx-Sheet1-Unnamed_74
Caption: genes affected ranged from 2381 to 8420 (mean 4600; Fig. 1a and Supplementary Fig. **9**)  Supplementary Data 9
Genes (6): CNTN6, KCNA2, MAP2K4, PRKCD, SORL1, SOX1

Column: 41467_2019_10902_MOESM12_ESM.xlsx-Sheet1-Unnamed_75
Caption: genes affected ranged from 2381 to 8420 (mean 4600; Fig. 1a and Supplementary Fig. **9**)  Supplementary Data 9
Genes (7): GIN1, KCNA3, LSM3, PTH1R, SHBG, SRPRA, TFDP1

Column: 41467_2019_10902_MOESM12_ESM.xlsx-Sheet1-Unnamed_76
Caption: genes affected ranged from 2381 to 8420 (mean 4600; Fig. 1a and Supplementary Fig. **9**)  Supplementary Data 9
Genes (7): KCNA10, PTPRG, RBMS3, SLC2A4, TAGLN, TPP2, WDR41

Column: 41467_2019_10902_MOESM12_ESM.xlsx-Sheet1-Unnamed_77
Caption: genes affected ranged from 2381 to 8420 (mean 4600; Fig. 1a and Supplementary Fig. **9**)  Supplementary Data 9
Genes (6): KCNC4, NKIRAS1, SOX15, TECTA, TPT1, TRIM36

Column: 41467_2019_10902_MOESM12_ESM.xlsx-Sheet1-Unnamed_78
Caption: genes affected ranged from 2381 to 8420 (mean 4600; Fig. 1a and Supplementary Fig. **9**)  Supplementary Data 9
Genes (5): KCND3, RIOK2, THY1, TRPC4, VAMP2

Column: 41467_2019_10902_MOESM12_ESM.xlsx-Sheet1-Unnamed_79
Caption: genes affected ranged from 2381 to 8420 (mean 4600; Fig. 1a and Supplementary Fig. **9**)  Supplementary Data 9
Genes (7): FEM1C, LEPR, LMCD1, ROBO1, TP53, UCHL3, UPK2

Column: 41467_2019_10902_MOESM12_ESM.xlsx-Sheet1-Unnamed_80
Caption: genes affected ranged from 2381 to 8420 (mean 4600; Fig. 1a and Supplementary Fig. **9**)  Supplementary Data 9
Genes (7): MOV10, ROBO2, SEMA6A, SSUH2, UBE2G1, ZBTB16, ZIC2

Column: 41467_2019_10902_MOESM12_ESM.xlsx-Sheet1-Unnamed_81
Caption: genes affected ranged from 2381 to 8420 (mean 4600; Fig. 1a and Supplementary Fig. **9**)  Supplementary Data 9
Genes (7): ARRDC3, MSH4, RPL29, STK24, TRNT1, TRPV1, ZNF202

Column: 41467_2019_10902_MOESM12_ESM.xlsx-Sheet1-Unnamed_82
Caption: genes affected ranged from 2381 to 8420 (mean 4600; Fig. 1a and Supplementary Fig. **9**)  Supplementary Data 9
Genes (7): ATXN7, CRBN, CUL4A, CUL5, EPB41L4A, NGF, YWHAE

Column: 41467_2019_10902_MOESM12_ESM.xlsx-Sheet1-Unnamed_83
Caption: genes affected ranged from 2381 to 8420 (mean 4600; Fig. 1a and Supplementary Fig. **9**)  Supplementary Data 9
Genes (7): CCDC174, ERAP2, NHLH2, SCN5A, TNFSF11, ZNF18, ZPR1

Column: 41467_2019_10902_MOESM12_ESM.xlsx-Sheet1-Unnamed_84
Caption: genes affected ranged from 2381 to 8420 (mean 4600; Fig. 1a and Supplementary Fig. **9**)  Supplementary Data 9
Genes (7): FBXL17, GHRL, IRS2, NOTCH2, SCN10A, USP2, ZNF232

Column: 41467_2019_10902_MOESM12_ESM.xlsx-Sheet1-Unnamed_85
Caption: genes affected ranged from 2381 to 8420 (mean 4600; Fig. 1a and Supplementary Fig. **9**)  Supplementary Data 9
Genes (7): NRAS, OR1A1, OXSM, PCSK7, SCEL, SEMA3F, YTHDC2

Column: 41467_2019_10902_MOESM12_ESM.xlsx-Sheet1-Unnamed_86
Caption: genes affected ranged from 2381 to 8420 (mean 4600; Fig. 1a and Supplementary Fig. **9**)  Supplementary Data 9
Genes (7): ARL8B, HTR3B, MCTP1, OR1D5, OVGP1, SMARCC1, SUCLA2

Column: 41467_2019_10902_MOESM12_ESM.xlsx-Sheet1-Unnamed_87
Caption: genes affected ranged from 2381 to 8420 (mean 4600; Fig. 1a and Supplementary Fig. **9**)  Supplementary Data 9
Genes (6): NUDT12, OR1E1, PDE4B, SETD5, STAC, ZW10

Column: 41467_2019_10902_MOESM12_ESM.xlsx-Sheet1-Unnamed_88
Caption: genes affected ranged from 2381 to 8420 (mean 4600; Fig. 1a and Supplementary Fig. **9**)  Supplementary Data 9
Genes (7): ATG10, MMP20, NEK4, OR1E2, PDZK1, TMEM40, TSC22D1

Column: 41467_2019_10902_MOESM12_ESM.xlsx-Sheet1-Unnamed_89
Caption: genes affected ranged from 2381 to 8420 (mean 4600; Fig. 1a and Supplementary Fig. **9**)  Supplementary Data 9
Genes (6): NGLY1, OR1G1, PROZ, SPATA9, TCTA, UBE4A

Column: 41467_2019_10902_MOESM12_ESM.xlsx-Sheet1-Unnamed_90
Caption: genes affected ranged from 2381 to 8420 (mean 4600; Fig. 1a and Supplementary Fig. **9**)  Supplementary Data 9
Genes (7): ARHGEF7, CRIPTO, EI24, EMC3, OR3A3, PRKAB2, TSSK1B

Column: 41467_2019_10902_MOESM12_ESM.xlsx-Sheet1-Unnamed_91
Caption: genes affected ranged from 2381 to 8420 (mean 4600; Fig. 1a and Supplementary Fig. **9**)  Supplementary Data 9
Genes (7): ARB2A, BRK1, CDC16, FEZ1, PRKACB, SLC25A11, TGM4

Column: 41467_2019_10902_MOESM12_ESM.xlsx-Sheet1-Unnamed_92
Caption: genes affected ranged from 2381 to 8420 (mean 4600; Fig. 1a and Supplementary Fig. **9**)  Supplementary Data 9
Genes (7): ADGRV1, C2CD2L, CCNA1, DOC2B, PKN2, RAD18, TGFBR2

Column: 41467_2019_10902_MOESM12_ESM.xlsx-Sheet1-Unnamed_93
Caption: genes affected ranged from 2381 to 8420 (mean 4600; Fig. 1a and Supplementary Fig. **9**)  Supplementary Data 9
Genes (7): CLDN10, GAS7, LRRN1, PSMA5, RBM7, TKT, ZCCHC9

Column: 41467_2019_10902_MOESM12_ESM.xlsx-Sheet1-Unnamed_94
Caption: genes affected ranged from 2381 to 8420 (mean 4600; Fig. 1a and Supplementary Fig. **9**)  Supplementary Data 9
Genes (7): CIDEC, DCLK1, MPZL2, PTGER3, SCARF1, SLF1, TMF1

Column: 41467_2019_10902_MOESM12_ESM.xlsx-Sheet1-Unnamed_95
Caption: genes affected ranged from 2381 to 8420 (mean 4600; Fig. 1a and Supplementary Fig. **9**)  Supplementary Data 9
Genes (7): CLEC3B, ITGBL1, PTGFR, RBSN, SPZ1, TNK1, YAP1

Column: 41467_2019_10902_MOESM12_ESM.xlsx-Sheet1-Unnamed_96
Caption: genes affected ranged from 2381 to 8420 (mean 4600; Fig. 1a and Supplementary Fig. **9**)  Supplementary Data 9
Genes (7): AZI2, HYOU1, KL, MYH13, PTGFRN, TNNC1, TSLP

Column: 41467_2019_10902_MOESM12_ESM.xlsx-Sheet1-Unnamed_97
Caption: genes affected ranged from 2381 to 8420 (mean 4600; Fig. 1a and Supplementary Fig. **9**)  Supplementary Data 9
Genes (7): ABCD3, ATP5MG, MACIR, MTMR14, TM9SF2, TNFSF13, UBA7

Column: 41467_2019_10902_MOESM12_ESM.xlsx-Sheet1-Unnamed_98
Caption: genes affected ranged from 2381 to 8420 (mean 4600; Fig. 1a and Supplementary Fig. **9**)  Supplementary Data 9
Genes (7): ITM2B, MRPS25, RABGGTB, SLC25A46, TNFSF12, TREH, UBP1

Column: 41467_2019_10902_MOESM12_ESM.xlsx-Sheet1-Unnamed_99
Caption: genes affected ranged from 2381 to 8420 (mean 4600; Fig. 1a and Supplementary Fig. **9**)  Supplementary Data 9
Genes (6): CEP164, CRELD1, MTRF1, RAP1A, TM4SF5, USP4

Column: 41467_2019_10902_MOESM12_ESM.xlsx-Sheet1-Unnamed_100
Caption: genes affected ranged from 2381 to 8420 (mean 4600; Fig. 1a and Supplementary Fig. **9**)  Supplementary Data 9
Genes (6): EXPH5, FTMT, TMEM43, UQCRC1, USP6, UTP14C

Column: 41467_2019_10902_MOESM12_ESM.xlsx-Sheet1-Unnamed_101
Caption: genes affected ranged from 2381 to 8420 (mean 4600; Fig. 1a and Supplementary Fig. **9**)  Supplementary Data 9
Genes (6): PHLDB1, RABEP1, RPE65, TBC1D4, VIPR1, ZNF385D

Column: 41467_2019_10902_MOESM12_ESM.xlsx-Sheet1-Unnamed_102
Caption: genes affected ranged from 2381 to 8420 (mean 4600; Fig. 1a and Supplementary Fig. **9**)  Supplementary Data 9
Genes (7): GPC6, HDAC11, KCNAB3, LYSMD3, RPL5, SIK2, WNT5A

Column: 41467_2019_10902_MOESM12_ESM.xlsx-Sheet1-Unnamed_103
Caption: genes affected ranged from 2381 to 8420 (mean 4600; Fig. 1a and Supplementary Fig. **9**)  Supplementary Data 9
Genes (7): ARHGEF12, AURKB, FRY, SLCO6A1, SORT1, TSEN2, ZNF35

Column: 41467_2019_10902_MOESM12_ESM.xlsx-Sheet1-Unnamed_104
Caption: genes affected ranged from 2381 to 8420 (mean 4600; Fig. 1a and Supplementary Fig. **9**)  Supplementary Data 9
Genes (6): GLP2R, GRIP2, IFRD2, JMY, MBNL2, SIK3

Column: 41467_2019_10902_MOESM12_ESM.xlsx-Sheet1-Unnamed_105
Caption: genes affected ranged from 2381 to 8420 (mean 4600; Fig. 1a and Supplementary Fig. **9**)  Supplementary Data 9
Genes (7): FAM194C, FARP1, MAPKAPK3, NTN1, POU5F2, SLC16A1, VSIG2

Column: 41467_2019_10902_MOESM12_ESM.xlsx-Sheet1-Unnamed_106
Caption: genes affected ranged from 2381 to 8420 (mean 4600; Fig. 1a and Supplementary Fig. **9**)  Supplementary Data 9
Genes (7): BACE1, JAGN1, LPAR6, SEMA3B, STARD4, STX8, STXBP3

Column: 41467_2019_10902_MOESM12_ESM.xlsx-Sheet1-Unnamed_107
Caption: genes affected ranged from 2381 to 8420 (mean 4600; Fig. 1a and Supplementary Fig. **9**)  Supplementary Data 9
Genes (6): RPH3AL, SLC25A15, SLMAP, SYCP1, TRIM29, WDR36

Column: 41467_2019_10902_MOESM12_ESM.xlsx-Sheet1-Unnamed_108
Caption: genes affected ranged from 2381 to 8420 (mean 4600; Fig. 1a and Supplementary Fig. **9**)  Supplementary Data 9
Genes (7): ACOT12, CADM1, FXR2, IL17RC, LHFPL6, MANF, TAF13

Column: 41467_2019_10902_MOESM12_ESM.xlsx-Sheet1-Unnamed_109
Caption: genes affected ranged from 2381 to 8420 (mean 4600; Fig. 1a and Supplementary Fig. **9**)  Supplementary Data 9
Genes (7): ACOX2, EAF1, MPDU1, POU2F3, TBX15, TMEM167A, TRIM13

Column: 41467_2019_10902_MOESM12_ESM.xlsx-Sheet1-Unnamed_110
Caption: genes affected ranged from 2381 to 8420 (mean 4600; Fig. 1a and Supplementary Fig. **9**)  Supplementary Data 9
Genes (7): BAP1, HINFP, MBLAC2, OXNAD1, SPAG7, TGFBR3, USPL1

Column: 41467_2019_10902_MOESM12_ESM.xlsx-Sheet1-Unnamed_111
Caption: genes affected ranged from 2381 to 8420 (mean 4600; Fig. 1a and Supplementary Fig. **9**)  Supplementary Data 9
Genes (7): ACAP1, EOMES, FANCD2OS, MRPS31, REXO2, TMEM161B, TSHB

Column: 41467_2019_10902_MOESM12_ESM.xlsx-Sheet1-Unnamed_112
Caption: genes affected ranged from 2381 to 8420 (mean 4600; Fig. 1a and Supplementary Fig. **9**)  Supplementary Data 9
Genes (6): ARSK, HYAL3, KIAA0753, LRRC3B, SPRY2, VCAM1

Column: 41467_2019_10902_MOESM12_ESM.xlsx-Sheet1-Unnamed_113
Caption: genes affected ranged from 2381 to 8420 (mean 4600; Fig. 1a and Supplementary Fig. **9**)  Supplementary Data 9
Genes (7): ABCC4, CADPS, FAM81B, GALNT15, OR8B8, SGSM2, WNT2B

Column: 41467_2019_10902_MOESM12_ESM.xlsx-Sheet1-Unnamed_114
Caption: genes affected ranged from 2381 to 8420 (mean 4600; Fig. 1a and Supplementary Fig. **9**)  Supplementary Data 9
Genes (6): ARHGAP44, CCDC112, CSDE1, HYAL2, KCNH8, OR8G1

Column: 41467_2019_10902_MOESM12_ESM.xlsx-Sheet1-Unnamed_115
Caption: genes affected ranged from 2381 to 8420 (mean 4600; Fig. 1a and Supplementary Fig. **9**)  Supplementary Data 9
Genes (7): CHCHD4, EVI5, HS3ST3B1, SUCLG2, TENT2, TIMM8B, TUBGCP3

Column: 41467_2019_10902_MOESM12_ESM.xlsx-Sheet1-Unnamed_116
Caption: genes affected ranged from 2381 to 8420 (mean 4600; Fig. 1a and Supplementary Fig. **9**)  Supplementary Data 9
Genes (7): CDC7, DCP2, HESX1, HS3ST3A1, METTL6, N4BP2L2, OR8B2

Column: 41467_2019_10902_MOESM12_ESM.xlsx-Sheet1-Unnamed_117
Caption: genes affected ranged from 2381 to 8420 (mean 4600; Fig. 1a and Supplementary Fig. **9**)  Supplementary Data 9
Genes (7): BSN, CLEC10A, DCPS, H2AC18, LIX1, PIBF1, TAMM41

Column: 41467_2019_10902_MOESM12_ESM.xlsx-Sheet1-Unnamed_118
Caption: genes affected ranged from 2381 to 8420 (mean 4600; Fig. 1a and Supplementary Fig. **9**)  Supplementary Data 9
Genes (7): DDX25, FAM151B, H2AC20, IL17RE, LIMD1, MYBBP1A, OLFM4

Column: 41467_2019_10902_MOESM12_ESM.xlsx-Sheet1-Unnamed_119
Caption: genes affected ranged from 2381 to 8420 (mean 4600; Fig. 1a and Supplementary Fig. **9**)  Supplementary Data 9
Genes (6): CCRL2, CDON, H2BC21, POSTN, PRPF8, SGO1

Column: 41467_2019_10902_MOESM12_ESM.xlsx-Sheet1-Unnamed_120
Caption: genes affected ranged from 2381 to 8420 (mean 4600; Fig. 1a and Supplementary Fig. **9**)  Supplementary Data 9
Genes (7): CMYA5, H4C14, PP2D1, SIDT2, TNFSF13B, TRIM16, UBA3

Column: 41467_2019_10902_MOESM12_ESM.xlsx-Sheet1-Unnamed_121
Caption: genes affected ranged from 2381 to 8420 (mean 4600; Fig. 1a and Supplementary Fig. **9**)  Supplementary Data 9
Genes (7): BCAR3, EFHB, HSPH1, KIF1C, LVRN, RPL14, TRAPPC4

Column: 41467_2019_10902_MOESM12_ESM.xlsx-Sheet1-Unnamed_122
Caption: genes affected ranged from 2381 to 8420 (mean 4600; Fig. 1a and Supplementary Fig. **9**)  Supplementary Data 9
Genes (7): CPNE9, GABARAP, SEC22C, SERINC5, SPA17, TTF2, WASF3

Column: 41467_2019_10902_MOESM12_ESM.xlsx-Sheet1-Unnamed_123
Caption: genes affected ranged from 2381 to 8420 (mean 4600; Fig. 1a and Supplementary Fig. **9**)  Supplementary Data 9
Genes (6): FXYD6, ITGA10, KIAA0825, NLRP1, RRP9, SUGT1

Column: 41467_2019_10902_MOESM12_ESM.xlsx-Sheet1-Unnamed_124
Caption: genes affected ranged from 2381 to 8420 (mean 4600; Fig. 1a and Supplementary Fig. **9**)  Supplementary Data 9
Genes (7): ARHGEF15, CNMD, GPR150, LMO4, LRRFIP2, SIAE, ZCWPW2

Column: 41467_2019_10902_MOESM12_ESM.xlsx-Sheet1-Unnamed_125
Caption: genes affected ranged from 2381 to 8420 (mean 4600; Fig. 1a and Supplementary Fig. **9**)  Supplementary Data 9
Genes (7): C11orf71, CDC14A, CMC1, DTWD2, MAGI1, RAP1GAP2, SOX21

Column: 41467_2019_10902_MOESM12_ESM.xlsx-Sheet1-Unnamed_126
Caption: genes affected ranged from 2381 to 8420 (mean 4600; Fig. 1a and Supplementary Fig. **9**)  Supplementary Data 9
Genes (6): CACNA2D2, CAMTA2, NEK10, ROBO4, RTCA, WBP4

Column: 41467_2019_10902_MOESM12_ESM.xlsx-Sheet1-Unnamed_127
Caption: genes affected ranged from 2381 to 8420 (mean 4600; Fig. 1a and Supplementary Fig. **9**)  Supplementary Data 9
Genes (7): AKAP11, FGD5, FPGT, KDM6B, RGMB, SLC22A14, SLC35F2

Column: 41467_2019_10902_MOESM12_ESM.xlsx-Sheet1-Unnamed_128
Caption: genes affected ranged from 2381 to 8420 (mean 4600; Fig. 1a and Supplementary Fig. **9**)  Supplementary Data 9
Genes (6): KLF12, PEX11B, RAB39A, RFESD, SLC22A13, ZZEF1

Column: 41467_2019_10902_MOESM12_ESM.xlsx-Sheet1-Unnamed_129
Caption: genes affected ranged from 2381 to 8420 (mean 4600; Fig. 1a and Supplementary Fig. **9**)  Supplementary Data 9
Genes (6): BTG4, CNTN4, EXOSC8, FAM170A, FUBP1, SLC4A7

Column: 41467_2019_10902_MOESM12_ESM.xlsx-Sheet1-Unnamed_130
Caption: genes affected ranged from 2381 to 8420 (mean 4600; Fig. 1a and Supplementary Fig. **9**)  Supplementary Data 9
Genes (6): ANKRD34B, BCL10, DCAF1, NXPE4, RASA3, SMG6

Column: 41467_2019_10902_MOESM12_ESM.xlsx-Sheet1-Unnamed_131
Caption: genes affected ranged from 2381 to 8420 (mean 4600; Fig. 1a and Supplementary Fig. **9**)  Supplementary Data 9
Genes (7): DIRAS3, FAM174A, FNDC3A, IP6K1, SUMF1, TTC12, WSCD1

Column: 41467_2019_10902_MOESM12_ESM.xlsx-Sheet1-Unnamed_132
Caption: genes affected ranged from 2381 to 8420 (mean 4600; Fig. 1a and Supplementary Fig. **9**)  Supplementary Data 9
Genes (7): CTDNEP1, DZIP1, EPM2AIP1, MTX3, NKAPD1, RPUSD3, SLC16A4

Column: 41467_2019_10902_MOESM12_ESM.xlsx-Sheet1-Unnamed_133
Caption: genes affected ranged from 2381 to 8420 (mean 4600; Fig. 1a and Supplementary Fig. **9**)  Supplementary Data 9
Genes (7): DIS3, ELMOD1, PIK3R5, PRRT3, PSMD6, SLCO4C1, SRSF11

Column: 41467_2019_10902_MOESM12_ESM.xlsx-Sheet1-Unnamed_134
Caption: genes affected ranged from 2381 to 8420 (mean 4600; Fig. 1a and Supplementary Fig. **9**)  Supplementary Data 9
Genes (6): CD101, ELP5, FOXRED1, MYO16, TICAM2, TRANK1

Column: 41467_2019_10902_MOESM12_ESM.xlsx-Sheet1-Unnamed_136
Caption: genes affected ranged from 2381 to 8420 (mean 4600; Fig. 1a and Supplementary Fig. **9**)  Supplementary Data 9
Genes (6): AIPL1, DPH3, EXOG, MYCBP2, VPS11, ZRANB2

Column: 41467_2019_10902_MOESM12_ESM.xlsx-Sheet1-Unnamed_137
Caption: genes affected ranged from 2381 to 8420 (mean 4600; Fig. 1a and Supplementary Fig. **9**)  Supplementary Data 9
Genes (5): ARHGAP29, RNF167, TEX12, VWA8, XYLB

Column: 41467_2019_10902_MOESM12_ESM.xlsx-Sheet1-Unnamed_138
Caption: genes affected ranged from 2381 to 8420 (mean 4600; Fig. 1a and Supplementary Fig. **9**)  Supplementary Data 9
Genes (6): CRTAM, GADL1, OXSR1, SEC22B, SENP3, ZC3H13

Column: 41467_2019_10902_MOESM12_ESM.xlsx-Sheet1-Unnamed_139
Caption: genes affected ranged from 2381 to 8420 (mean 4600; Fig. 1a and Supplementary Fig. **9**)  Supplementary Data 9
Genes (6): CHD1L, OR1A2, PDCD6IP, SPART, TMEM232, TMPRSS4

Column: 41467_2019_10902_MOESM12_ESM.xlsx-Sheet1-Unnamed_141
Caption: genes affected ranged from 2381 to 8420 (mean 4600; Fig. 1a and Supplementary Fig. **9**)  Supplementary Data 9
Genes (6): ATP11A, CLCA2, DSCAML1, LHFPL4, PELP1, ZNF197

Column: 41467_2019_10902_MOESM12_ESM.xlsx-Sheet1-Unnamed_142
Caption: genes affected ranged from 2381 to 8420 (mean 4600; Fig. 1a and Supplementary Fig. **9**)  Supplementary Data 9
Genes (5): GRAMD1B, HS2ST1, MCF2L, RANGRF, RBM6

Column: 41467_2019_10902_MOESM12_ESM.xlsx-Sheet1-Unnamed_143
Caption: genes affected ranged from 2381 to 8420 (mean 4600; Fig. 1a and Supplementary Fig. **9**)  Supplementary Data 9
Genes (5): ARHGAP20, MTUS2, PDE4DIP, RBM5, TIMM22

Column: 41467_2019_10902_MOESM12_ESM.xlsx-Sheet1-Unnamed_144
Caption: genes affected ranged from 2381 to 8420 (mean 4600; Fig. 1a and Supplementary Fig. **9**)  Supplementary Data 9
Genes (5): DNAJC6, DOCK9, NME6, TAX1BP3, USP28

Column: 41467_2019_10902_MOESM12_ESM.xlsx-Sheet1-Unnamed_145
Caption: genes affected ranged from 2381 to 8420 (mean 4600; Fig. 1a and Supplementary Fig. **9**)  Supplementary Data 9
Genes (5): CARD18, CTDSPL, LRIG2, MINK1, TGDS

Column: 41467_2019_10902_MOESM12_ESM.xlsx-Sheet1-Unnamed_146
Caption: genes affected ranged from 2381 to 8420 (mean 4600; Fig. 1a and Supplementary Fig. **9**)  Supplementary Data 9
Genes (5): AASDHPPT, EIF1B, GEMIN4, PLPPR4, SLITRK5

Column: 41467_2019_10902_MOESM12_ESM.xlsx-Sheet1-Unnamed_147
Caption: genes affected ranged from 2381 to 8420 (mean 4600; Fig. 1a and Supplementary Fig. **9**)  Supplementary Data 9
Genes (5): FBXL3, MED31, PKNOX2, SV2A, TRAIP

Column: 41467_2019_10902_MOESM12_ESM.xlsx-Sheet1-Unnamed_148
Caption: genes affected ranged from 2381 to 8420 (mean 4600; Fig. 1a and Supplementary Fig. **9**)  Supplementary Data 9
Genes (5): ARIH2, DERL2, INTS6, MMP27, RBM8A

Column: 41467_2019_10902_MOESM12_ESM.xlsx-Sheet1-Unnamed_149
Caption: genes affected ranged from 2381 to 8420 (mean 4600; Fig. 1a and Supplementary Fig. **9**)  Supplementary Data 9
Genes (5): ABCG4, CKAP2, CRTAP, GLOD4, INSL5

Column: 41467_2019_10902_MOESM12_ESM.xlsx-Sheet1-Unnamed_150
Caption: genes affected ranged from 2381 to 8420 (mean 4600; Fig. 1a and Supplementary Fig. **9**)  Supplementary Data 9
Genes (5): ARL6IP5, NUFIP1, PIGK, ROBO3, YBX2

Column: 41467_2019_10902_MOESM12_ESM.xlsx-Sheet1-Unnamed_152
Caption: genes affected ranged from 2381 to 8420 (mean 4600; Fig. 1a and Supplementary Fig. **9**)  Supplementary Data 9
Genes (5): CXCR6, INPP5K, NBEA, RNF26, SF3B4

Column: 41467_2019_10902_MOESM12_ESM.xlsx-Sheet1-Unnamed_153
Caption: genes affected ranged from 2381 to 8420 (mean 4600; Fig. 1a and Supplementary Fig. **9**)  Supplementary Data 9
Genes (6): BCAS2, CSPG5, OXGR1, PIMREG, SIRAL1, TMED7-TICAM2

Column: 41467_2019_10902_MOESM12_ESM.xlsx-Sheet1-Unnamed_154
Caption: genes affected ranged from 2381 to 8420 (mean 4600; Fig. 1a and Supplementary Fig. **9**)  Supplementary Data 9
Genes (5): ARPP21, DYNC2H1, PCDH17, WARS2, XAF1

Column: 41467_2019_10902_MOESM12_ESM.xlsx-Sheet1-Unnamed_155
Caption: genes affected ranged from 2381 to 8420 (mean 4600; Fig. 1a and Supplementary Fig. **9**)  Supplementary Data 9
Genes (5): BORCS6, CCR9, CEPT1, NLRX1, RGCC
